Paper: PMC10565000
Gene lists read by software from the paper's tables and supplementary files (Rummagene). Names were converted to human gene symbols, whatever the organism studied; row order is not kept.

Column: DataSheet_2.xlsx-Sheet1-gene
Caption: Differential expression of antibodies by CITE-Seq comparing one vs. all clusters. Sheet 1 contains a list of differentially expressed antibodies for all CD8 T cells, organized by cluster. The other sheets contain data for each CD8 T cell cluster as named in the tab. p_val is the raw (unadjusted) p value. avg_log2FC is the average log fold change where positive values indicate higher expression in that cluster compared to others. pct.1 is the percent of cells expressing that gene in the that particular cluster. pct.2 is the percent of cells that express that gene in the rest of the clusters. p_val_adj is the p value adjusted for multiple comparisons. Cluster identifies the cluster with significant differences. Gene is the name of each antigen  Click here for additional data file
Genes (15): CCR7 IL6R CD36 CXCR4 NCAM1 CXCR3 PDCD1 CD69 IL7R FAS CD9 CD38 CXCR5 CD27 CCR2

Column: DataSheet_2.xlsx-CD8T_1-gene
Genes (7): IL7R FAS CD27 NCAM1 CXCR3 PDCD1 CD38

Column: DataSheet_2.xlsx-CD8T_2-gene; DataSheet_2.xlsx-CD8T_6-gene
Genes (6): PDCD1 IL7R CD27 CXCR3 NCAM1 CD38

Column: DataSheet_2.xlsx-CD8T_3-gene; DataSheet_2.xlsx-CD8T_17-gene; DataSheet_2.xlsx-CD8T_18-gene
Genes (5): NCAM1 CD27 IL7R CXCR3 CD38

Column: DataSheet_2.xlsx-CD8T_4-gene
Genes (10): NCAM1 PDCD1 CXCR3 IL6R CD38 IL7R FAS CCR7 CXCR4 CD27

Column: DataSheet_2.xlsx-CD8T_8-gene
Genes (6): CD69 CD9 CD36 CXCR3 CD27 IL7R

Column: DataSheet_3.xlsx-Sheet1-gene
Caption: Gene expression by scRNA-Seq comparing one vs. all clusters. Sheet 2 contains data for all CD8 T cells, organized by cluster. The other sheets contain data for each CD8 T cell cluster as named in the tab. p_val is the raw (unadjusted) p value. avg_log2FC is the average log fold change where positive values indicate higher expression in cases than controls. pct.1 is the percent of cells expressing that gene in cases. pct.2 is the percent of cells that express that gene in controls. p_val_adj is the p value adjusted for multiple comparisons. cluster identifies the cluster with significant differences. gene is the gene name  Click here for additional data file
Genes (157): BCL2 CD300A IL18RAP MYC PIK3IP1 STAT3 IL7R LYN LGALS3 TSPAN32 IL2RB GIMAP5 KLRB1 GAPDH KLRF1 CCL5 PASK FYN FYB1 GZMB ZNF683 TKT FOSB SAMD3 CD160 CD27 CTSW CD52 FCGR3A BIN2 SDCBP KLRG1 CD8A S100A9 CNOT2 IFITM2 B3GAT1 TRIB2 ITM2B CTSA SLC2A3 CD7 MYO18A ADA LILRB1 CXCR4 LAG3 GLUL XBP1 PRF1 ANXA5 LTB ITGAE CD247 CST7 TTC38 CD2 STAT4 NT5E CD3G CTSD ARL4C XPO6 KLRC4 RIPOR2 SELL ZAP70 PXN CCL3 BCL11B KLRD1 GNAI2 FCER1G GNLY LCK GZMA IL12RB1 CD44 LEF1 JUN PTPRC CD37 JUNB FGFBP2 IL23R SORL1 NCR3 CD3D CD244 ITGAM R3HDM4 IL32 GZMK CD69 RPN2 LAT BTG1 NKG7 ITGA4 TNFSF10 STAT5A CD63 CD5 ITGB2 RUNX3 GIMAP2 YBX3 APLP2 DUSP2 IKZF2 CD8B SRGN S1PR5 TIGIT CYTIP KLRC1 DPP4 VSIR TXK CD48 IGBP1 IL4R PDIA6 CCL4 ITGAX CCR7 VPS28 LAIR2 KIR2DL1 KLRK1 APOBEC3G GZMH IFITM3 PRDM1 SPN SYNE1 KLF2 KLRC3 TCF7 IFNGR1 CD3E IKZF1 DUSP1 LGALS1 CX3CR1 TBX21 S100A10 RGS1 CCND2 NCOR2 ASAH1 CD6 SYNE2 IKZF3 CD74 HOPX PIK3AP1

Column: DataSheet_3.xlsx-CD8T_1-gene
Genes (66): FGFBP2 KLRG1 CCL4 CXCR4 CCR7 JUNB MYC TRIB2 CD48 LAG3 CD69 GIMAP2 ADA IL32 DUSP1 LGALS1 IKZF3 KLF2 RUNX3 KLRD1 S100A10 CTSD GZMH FCGR3A CX3CR1 GZMK IL4R S1PR5 CD7 YBX3 PASK GZMB CD300A SLC2A3 SELL PRDM1 KLRF1 IL7R IFITM3 FOSB NKG7 GZMA SYNE1 CD8B ANXA5 IL2RB CST7 CD44 ITGB2 JUN TBX21 CD52 TNFSF10 SORL1 RGS1 CD244 CTSW HOPX MYO18A PRF1 CD27 GNLY CTSA APOBEC3G CCL5 ITGAM

Column: DataSheet_3.xlsx-CD8T_2-gene
Genes (47): CXCR4 SLC2A3 S1PR5 CCL4 ITGB2 NKG7 RUNX3 CD27 LGALS1 GNLY PRF1 TBX21 FGFBP2 XBP1 CD44 CD247 CD244 IL7R KLRD1 TCF7 FCGR3A JUN CTSD FOSB GZMK GZMA S100A10 CD69 RGS1 SYNE1 KLRF1 PXN DUSP2 GZMB SELL ITGA4 BTG1 ITM2B CTSA CD300A ITGAM APOBEC3G CST7 DUSP1 KLF2 GZMH JUNB

Column: DataSheet_3.xlsx-CD8T_3-gene
Genes (75): GZMA GZMB IL7R DUSP1 CD52 ANXA5 NCR3 CCL5 CYTIP SAMD3 APOBEC3G S1PR5 KLRF1 FOSB PRF1 VPS28 CD160 KLRG1 RUNX3 CD8B CD44 ITM2B YBX3 SLC2A3 CD27 CD244 CCR7 LEF1 KLF2 GIMAP2 GZMH KLRD1 CD69 CD37 BCL11B IL4R CD7 CD6 LAT JUNB FCGR3A NKG7 PIK3IP1 R3HDM4 TBX21 VSIR BTG1 SYNE1 FYB1 PIK3AP1 TSPAN32 TCF7 CD5 ITGB2 CX3CR1 IGBP1 CD300A TKT ITGAM FGFBP2 GIMAP5 GZMK CCL4 SELL SORL1 CTSA IKZF3 TTC38 HOPX IFITM3 CST7 GNLY ITGAE CD48 CXCR4

Column: DataSheet_3.xlsx-CD8T_4-gene
Genes (109): CCR7 BIN2 FOSB CD5 IL2RB LAG3 TKT GZMB CD3E XBP1 LCK CTSA CD37 ZAP70 SDCBP KLRD1 TXK PRF1 TCF7 SYNE2 PTPRC XPO6 SYNE1 CD3D VSIR KLRK1 FGFBP2 RIPOR2 R3HDM4 APOBEC3G STAT3 IL32 FCGR3A CTSW GNLY CD44 PRDM1 TBX21 NCOR2 GLUL SORL1 MYC KLRB1 CD63 KLRG1 IGBP1 LAT CST7 MYO18A LTB NKG7 BCL2 CD8B CCL4 SRGN IL23R DUSP2 GIMAP2 S1PR5 GZMA ITGB2 BCL11B BTG1 CD27 KLF2 ANXA5 GZMK CYTIP SAMD3 HOPX FYB1 RUNX3 JUNB S100A10 PDIA6 TSPAN32 KLRF1 NT5E CD244 LGALS1 CD7 RGS1 STAT4 S100A9 PASK ITGAM YBX3 IL7R IFITM3 FCER1G CD6 TRIB2 SELL GZMH CD300A ITM2B CX3CR1 CNOT2 CCL5 GIMAP5 NCR3 CD48 IL4R STAT5A CD74 LEF1 ARL4C VPS28 PIK3IP1

Column: DataSheet_3.xlsx-CD8T_5-gene
Genes (71): CX3CR1 CD44 PIK3AP1 RIPOR2 CD160 DUSP1 IFITM3 FOSB CST7 KLRD1 GIMAP2 JUN FGFBP2 JUNB TTC38 CCL5 S100A9 NCR3 PIK3IP1 ITGAM CD37 TCF7 TBX21 CD3E CD27 GZMA ITGB2 VSIR S100A10 R3HDM4 CD3G CYTIP LEF1 SAMD3 CXCR4 SELL CD244 BCL11B KLRG1 ZNF683 IL4R CD69 CD48 TSPAN32 GZMB LAG3 IL7R CD74 RPN2 GNLY GZMK LAIR2 CCL4 ADA SORL1 APOBEC3G YBX3 IFITM2 CTSA NKG7 SRGN FCGR3A GZMH S1PR5 CCR7 KLF2 IKZF3 ITM2B BTG1 PRF1 GIMAP5

Column: DataSheet_3.xlsx-CD8T_6-gene
Genes (81): FCGR3A CCL4 CD300A CXCR4 IL7R SYNE1 KLRG1 S1PR5 R3HDM4 KLRC3 CTSW GIMAP5 CD3D CD244 KLRB1 CD5 PIK3IP1 NKG7 CD6 FGFBP2 HOPX JUNB CD37 KLRD1 APOBEC3G GZMK CD8B GAPDH GZMB PIK3AP1 CD3E GLUL NCR3 IGBP1 LCK CD74 CST7 CD63 KLRC1 BCL11B VPS28 NCOR2 GNLY IL2RB ITM2B TRIB2 GIMAP2 CX3CR1 KLRF1 LGALS1 LAT IL32 GZMH TBX21 CCR7 ITGB2 PRDM1 SELL LEF1 CTSA TKT CD44 YBX3 CD48 ITGAM ZNF683 FYB1 JUN CCL5 PRF1 RGS1 IFITM2 RIPOR2 CD69 KLF2 ARL4C TCF7 CD27 GZMA TTC38 FOSB

Column: DataSheet_3.xlsx-CD8T_7-gene
Genes (33): CTSW KLF2 HOPX IL7R CD160 CCL4 CD8B CD244 IFITM2 LGALS1 PIK3IP1 CCR7 GZMA DUSP2 CD74 CD7 KLRB1 KLRK1 RUNX3 TIGIT CST7 GNLY KLRG1 GZMK CNOT2 CCL5 IFITM3 LEF1 GZMB NCR3 CD247 TSPAN32 ITGAM

Column: DataSheet_3.xlsx-CD8T_8-gene
Genes (47): GLUL KLRD1 GNLY TCF7 PRF1 NKG7 SELL CCL4 FYB1 CD63 KLRG1 SYNE2 GIMAP5 CD244 GZMA JUNB FCGR3A GZMB ITM2B CD69 IL7R CX3CR1 LEF1 CCL5 RIPOR2 R3HDM4 CST7 DUSP1 PIK3IP1 HOPX GZMH KLRF1 ZNF683 FOSB CD27 LGALS1 FGFBP2 XPO6 IGBP1 CD48 ITGAM CCR7 CTSA TBX21 S1PR5 TRIB2 APOBEC3G

Column: DataSheet_3.xlsx-CD8T_10-gene
Genes (22): TBX21 FGFBP2 IL7R SELL ZNF683 HOPX TTC38 S1PR5 FCGR3A GZMA ITM2B CXCR4 GZMB FOSB PIK3IP1 CD27 GZMH GNLY PRF1 NKG7 ITGAM CX3CR1

Column: DataSheet_3.xlsx-CD8T_12-gene
Genes (34): ITGB2 KLRF1 ASAH1 BIN2 CD2 FGFBP2 FCGR3A GZMB SELL TTC38 NKG7 IL7R IL32 GZMK FOSB CD247 ITGAM GNAI2 DUSP1 GNLY KLRD1 DUSP2 KLRB1 S1PR5 CD48 RIPOR2 JUNB B3GAT1 ITGAX GZMH CXCR4 KLRC3 PRF1 CD27

Column: DataSheet_3.xlsx-CD8T_13-gene
Genes (47): KLRD1 LGALS1 LEF1 NCR3 ITGB2 FYB1 CXCR4 PTPRC GNLY SELL GZMH GZMB NCOR2 CD44 PXN KLRK1 CD69 CST7 FGFBP2 FOSB IL7R DUSP1 CCL4 DPP4 CD300A CCR7 GZMA GZMK KLRB1 PRDM1 FCGR3A LTB ARL4C ITGAM NKG7 RUNX3 IL18RAP TRIB2 TCF7 IFNGR1 LGALS3 CTSA BTG1 XBP1 S100A9 RPN2 DUSP2

Column: DataSheet_3.xlsx-CD8T_15-gene
Genes (84): NKG7 KLRF1 CD8B PIK3IP1 S1PR5 IL7R IKZF2 ITM2B GZMK GZMH CD52 CD48 ZNF683 CD27 CD300A GZMA CXCR4 TBX21 CD63 ASAH1 CD74 KLRC3 CCR7 LILRB1 RIPOR2 NCOR2 RGS1 PRDM1 STAT3 GNLY GLUL CCND2 BCL11B CX3CR1 CST7 KLRC4 TTC38 CD37 APLP2 CCL5 APOBEC3G CCL4 ITGAM S100A10 CD2 BTG1 YBX3 CD44 SDCBP DUSP1 SELL CTSW B3GAT1 JUNB LYN TXK MYO18A PIK3AP1 FGFBP2 LEF1 CD6 S100A9 HOPX NCR3 IFITM2 SYNE1 RUNX3 IL2RB SPN CD247 CD244 GZMB KLRC1 ITGB2 DUSP2 TCF7 IL12RB1 CD3E FCGR3A FOSB KIR2DL1 KLRD1 PRF1 CD69

Column: DataSheet_3.xlsx-CD8T_17-gene
Genes (74): IL7R CD37 FCGR3A NCR3 CD52 LYN S1PR5 YBX3 FOSB GZMK TTC38 CD2 CD8B BCL11B DUSP1 HOPX CD244 LAT GIMAP2 FGFBP2 NCOR2 B3GAT1 CD48 LEF1 JUN ITGAM LGALS1 GIMAP5 FYN ITGAX JUNB CD63 KLRC1 PIK3AP1 PRF1 GZMB CD8A CCR7 CCL3 NKG7 KLRF1 KLRD1 IKZF1 CD3E SELL KLRB1 GNLY ITM2B CD160 CD300A CCL5 KIR2DL1 KLRC3 CD69 VSIR SYNE1 CST7 CD6 CTSW KLRC4 CD5 LCK CXCR4 PIK3IP1 CX3CR1 CD27 BTG1 ZNF683 GZMH IFITM2 PTPRC CD44 TBX21 IL2RB

Column: DataSheet_1.docx-9-Genes
Caption: descent. Categorical variables were tested by Chi-square test and continuous variables by Mann-Whitney test. **Table S1A**  Click here for additional data file
Genes (19): KLRK1 NKG7 TCF7 GZMK TNFSF10 SELL JUNB CD7 LTB DUSP2 IFITM3 SELPLG GNAI2 GZMA ZAP70 CTSW CCL5 CD52 CST7

Column: DataSheet_1.docx-10-Genes
Caption: descent. Categorical variables were tested by Chi-square test and continuous variables by Mann-Whitney test. **Table S1A**  Click here for additional data file
Genes (7): LTB CST7 NKG7 GNAI2 CCL4 CD74 KLRK1

Column: DataSheet_1.docx-11-Genes
Caption: descent. Categorical variables were tested by Chi-square test and continuous variables by Mann-Whitney test. **Table S1A**  Click here for additional data file
Genes (11): JUN ZNF683 CTSW GNLY CD160 IFITM3 LAIR2 GZMB DUSP2 FGFBP2 TTC38

Column: DataSheet_1.docx-12-Genes
Caption: descent. Categorical variables were tested by Chi-square test and continuous variables by Mann-Whitney test. **Table S1A**  Click here for additional data file
Genes (8): GNAI2 TCF7 LTB S100A9 KLF2 CD8B CD7 JUNB

Column: DataSheet_1.docx-13-Genes
Caption: descent. Categorical variables were tested by Chi-square test and continuous variables by Mann-Whitney test. **Table S1A**  Click here for additional data file
Genes (23): CD48 GZMH CCL5 CD8B FOSB FGFBP2 GNAI2 IL32 KLRK1 GZMB CTSW S100A9 TTC38 ZNF683 IFITM3 RGS1 PXN ZAP70 GZMK CD7 B3GAT1 GNLY DUSP1

Column: DataSheet_1.docx-14-Genes
Caption: descent. Categorical variables were tested by Chi-square test and continuous variables by Mann-Whitney test. **Table S1A**  Click here for additional data file
Genes (6): CTSW IL32 GNAI2 GNLY CTSA ZAP70

Column: DataSheet_1.docx-16-Genes
Caption: descent. Categorical variables were tested by Chi-square test and continuous variables by Mann-Whitney test. **Table S1A**  Click here for additional data file
Genes (5): GNAI2 LAIR2 B3GAT1 CTSW IFITM3

Column: DataSheet_1.docx-20-Genes
Caption: descent. Categorical variables were tested by Chi-square test and continuous variables by Mann-Whitney test. **Table S1A**  Click here for additional data file
Genes (7): KLRB1 KLRK1 CCL5 GNAI2 CD8B LTB TCF7
